Paper: PMC12827282
Gene lists read by software from the paper's tables and supplementary files (Rummagene). Names were converted to human gene symbols, whatever the organism studied; row order is not kept.

Column: 41419_2025_8301_MOESM3_ESM.xlsx-REGULATED_GENES-List_of_the_2_243_Selected_Regulated_Genes_Fold-change_1_5_P-Value_0_05
Genes (1911): A2M, AAK1, ABAT, ABCB9, ABCC1, ABCC3, ABCC9, ABHD15, ABHD17A, ABHD17C, ABHD2, ABI3BP, ABLIM2, ABRACL, ABTB2, ACADVL, ACE, ACHE, ACP3, ACTL6B, ACVR1, ACVR2B, ADAM19, ADAM23, ADAMTS1, ADAMTS12, ADAMTS15, ADAMTS2, ADAMTS4, ADAMTS5, ADAMTS6, ADAMTS9, ADAMTSL4, ADAP1, ADCK2, ADGRB3, ADGRG1, ADGRL3, ADISSP, ADM, ADORA1, ADRA2A, AEBP1, AEBP2, AEN, AFAP1L1, AGA, AGFG1, AGMAT, AGRN, AGT, AIFM3, AK5, AKAP1, AKAP12, AKAP13, AKAP4, AKAP5, AKR1C3, ALCAM, ALDH1A3, ALDH1L1, ALDH1L2, ALDOC, ALK, ALKAL2, AMFR, AMH, AMMECR1, AMOT, ANGPTL2, ANK1, ANKAR, ANKH, ANKRD13B, ANKRD18A, ANKRD29, ANKRD45, ANKRD52, ANKS3, ANO4, ANPEP, ANTXR1, ANTXR2, ANXA1, ANXA2, ANXA3, AOC1, AP1S2, AP3B2, APC2, APOE, APOL2, APOLD1, APOM, AQP3, ARC, ARFGAP3, ARFGEF1, ARG2, ARHGAP20, ARHGAP22, ARHGAP23, ARHGAP24, ARHGAP4, ARHGAP5, ARHGAP6, ARHGDIB, ARHGEF10, ARHGEF40, ARHGEF6, ARID5B, ARK2C, ARL6IP5, ARSB, ARSJ, ART3, ASB9, ASIC1, ASL, ASPDH, ASPH, ASPHD1, ASPNAT, ASPSCR1, ASTN2, ATF6B, ATP11A, ATP11B, ATP13A3, ATP1A1, ATP1A3, ATP1B2, ATP2B1, ATP2B4, ATP5IF1, ATP6AP2, ATP6V1C1, ATP6V1G2, ATP8A2, ATP8B3, ATXN1, AXIN2, B2M, B3GALT1, B3GALT4, B3GAT1, B3GNT5, B3GNT9, B4GALNT1, B4GALNT3, B4GALNT4, B4GALT1, B4GALT6, BAG1, BAG2, BAHCC1, BAIAP2L1, BASP1, BATF3, BAZ2B, BBX, BCAM, BCAP29, BCAR3, BCL3, BDH1, BDKRB1, BEND4, BEX1, BEX2, BGN, BHLHE40, BHLHE41, BICDL1, BID, BLCAP, BMAL2, BMP1, BMPER, BMPR1B, BMX, BPNT2, BRINP2, BRSK2, BSCL2, BSN, BTN3A2, C10orf143, C11orf96, C12orf75, C14orf132, C1GALT1C1, C1QL3, C1QL4, C1QTNF1, C1QTNF2, C1QTNF6, C1R, C1RL, C1orf54, C2CD2, C2CD4C, C2orf81, C3AR1, C5orf15, C5orf46, C7, C7orf57, C9orf40, CA11, CA12, CA14, CABP1, CACNA1B, CACNA1G, CACNA2D1, CACNA2D2, CACNA2D3, CACNB2, CACNB3, CACNG2, CACNG5, CALCA, CALD1, CALHM5, CALU, CALY, CAMK2D, CAMK2N2, CAMKMT, CAMKV, CAPN15, CAPS2, CARMIL1, CARMIL2, CARMIL3, CASKIN1, CASP3, CASP4, CASP7, CASP8, CASQ1, CAST, CASZ1, CATSPER1, CATSPERZ, CBFA2T2, CBFA2T3, CBFB, CBLN1, CBX4, CC2D2A, CCDC124, CCDC152, CCDC33, CCDC85B, CCDC86, CCDC92B, CCL21, CCL26, CCM2L, CCPG1, CD151, CD164, CD24, CD274, CD276, CD302, CD34, CD36, CD38, CD47, CD59, CD68, CD9, CDC14A, CDC42BPG, CDC42EP1, CDC42EP3, CDH11, CDH2, CDH20, CDH23, CDH8, CDK5R2, CDON, CDR2, CDX1, CEBPB, CEBPD, CELF3, CELF4, CELF6, CELSR1, CELSR2, CEMIP, CEMIP2, CEP131, CEP44, CERCAM, CES3, CFAP221, CFAP251, CFAP418, CFAP61, CFAP68, CFLAR, CGREF1, CHCHD6, CHGA, CHMP2B, CHPF2, CHRM2, CHRNA7, CHRNB2, CHRNB4, CHST1, CHST7, CIART, CIBAR1, CILP, CITED2, CKAP4, CKB, CLCN3, CLCN5, CLDND1, CLEC11A, CLIC1, CLIP1, CLN5, CMTM3, CMTM6, CMTM8, CNIH3, CNN2, CNN3, CNNM1, CNNM2, CNOT12, CNPY4, CNTFR, CNTN1, CNTN6, CNTNAP1, CNTNAP2, COCH, COL13A1, COL18A1, COL1A1, COL1A2, COL4A1, COL4A2, COL6A1, COL6A2, COL6A3, COLGALT1, COLQ, COMP, COMT, COMTD1, COPZ2, COQ8A, CORO2A, CORO2B, CORO6, COTL1, CPLX1, CPLX2, CPNE2, CPNE4, CPNE8, CPXM1, CRABP2, CRACR2B, CRB1, CREB3L2, CREM, CRISPLD1, CRISPLD2, CRLF1, CRMP1, CRTAP, CRYBG3, CRYL1, CRYM, CRYZ, CSPP1, CSRNP1, CSRP1, CTBS, CTHRC1, CTNNA1, CTNND1, CTSA, CTSB, CTSO, CTSS, CTU1, CTXN2, CUL1, CUX2, CX3CL1, CXADR, CXCL12, CYB561, CYB561D1, CYB5R2, CYGB, CYP27C1, CYP4V2, CYS1, CYSTM1, DACT1, DBH, DCAF16, DCAF4, DCBLD2, DCUN1D5, DDC, DDIT3, DDR1, DDR2, DDX49, DDX60, DDX60L, DECR1, DENND2A, DENND5B, DEPDC7, DEPP1, DES, DGKA, DGKB, DGKK, DIPK1A, DIRAS3, DISP2, DISP3, DKK1, DLC1, DLGAP3, DLK1, DLX6, DNAI4, DNAJB5, DNAJC10, DNAJC12, DNAJC22, DNAJC3, DNAL1, DNASE1L2, DNASE2, DOCK1, DOCK11, DOCK2, DOCK5, DOCK6, DPF3, DPH2, DPP10, DPP6, DPT, DPY19L1, DPY19L3, DPY19L4, DPYSL5, DST, DTNA, DTX1, DUSP16, DUSP2, DUSP22, DUSP26, DUSP5, DYNLT3, DYRK2, DZIP1L, EBF3, ECSIT, EDARADD, EDEM1, EDEM2, EDN1, EEA1, EEF1AKMT4, EEF1B2, EEF2, EEIG2, EFCAB14, EFNA4, EFNB2, EGLN1, EGR1, EGR2, EGR3, EHBP1L1, EIF2AK3, EIF3L, EIF4EBP1, EIF5A2, ELAVL3, ELF1, ELF4, ELK3, ELOVL1, ELOVL2, EMB, EMILIN1, EML2, EML5, EMP3, ENAH, ENC1, ENPP6, ENTPD7, EOGT, EPHA10, EPHB2, EPHB4, EPHX1, EPM2A, EPN1, EPN3, EPS8, ERAP1, ERAP2, ERC2, ERICH5, ERLIN1, ERMP1, ERP44, ESRRG, ESYT1, ESYT2, ETS1, ETV1, ETV2, ETV6, EVA1B, EVA1C, EVC2, EXOSC4, EXOSC5, EXT1, EXT2, EYA1, F10, F12, F2R, F3, FAIM2, FAM110B, FAM114A1, FAM117B, FAM131B, FAM131C, FAM163A, FAM163B, FAM167A, FAM181B, FAM20C, FAM216A, FAM222A, FAM241A, FAM3C, FAM89A, FAM91A1, FAP, FAR2, FAT3, FAT4, FBLIM1, FBLL1, FBN1, FBP1, FBRSL1, FBXL15, FBXO34, FBXO6, FCGRT, FERMT3, FEZ1, FGF19, FGF5, FGFR1, FGFR2, FGFR3, FGFRL1, FGL1, FHL1, FHL2, FHL3, FHOD3, FILIP1, FILIP1L, FKBP10, FKBP14, FKBP7, FKBP9, FLI1, FLNA, FLNB, FLNC, FLT1, FLT4, FLVCR2, FMN1, FMN2, FMNL1, FNBP1, FNDC3A, FNDC3B, FNDC4, FOSL2, FOXJ2, FOXO6, FOXR2, FRAT2, FREM1, FREY1, FRMD4B, FRMD5, FSD1L, FURIN, FUT8, FXYD5, FYCO1, FZD4, FZD6, GAB1, GABBR1, GABRB3, GABRD, GABRG3, GAD1, GAL3ST1, GALNT10, GALNT4, GALNT6, GANAB, GAP43, GAREM1, GAREM2, GAS6, GASK1B, GATA2, GATM, GBA1, GBE1, GBP3, GBP5, GBX2, GCH1, GDAP1L1, GDPD5, GFPT1, GFRA1, GFRA3, GGCX, GIMAP2, GINM1, GIPC3, GLCE, GLDC, GLG1, GLI1, GLI2, GLIPR2, GLIS2, GLMP, GLS2, GLT8D2, GM2A, GNAI1, GNAI2, GNAO1, GNG12, GNG3, GNG4, GNGT1, GNS, GOLGA7B, GP1BB, GPC5, GPNMB, GPR137B, GPR137C, GPR156, GPR161, GPR162, GPR176, GPR50, GPRC5B, GPRIN1, GPX7, GPX8, GRAMD1B, GRAP2, GRHL1, GRIA3, GRIA4, GRID1, GRID2IP, GRIK2, GRIN1, GRIN2C, GRM2, GRN, GSTCD, GTSF1, GUCY1A1, GUCY1B1, GULP1, GXYLT1, H2AC25, H6PD, HACD2, HAND1, HAND2, HAPLN3, HAS2, HEBP2, HECTD2, HEG1, HERC5, HES1, HES6, HEXA, HEXB, HFM1, HGSNAT, HID1, HIF1A, HIPK3, HIVEP2, HIVEP3, HKDC1, HLA-C, HLA-E, HMBOX1, HMGCL, HMGCLL1, HMGN5, HMX1, HNF4G, HNMT, HOGA1, HOOK3, HOXC11, HOXD3, HOXD9, HPCAL4, HR, HRH1, HRH3, HS2ST1, HS3ST3A1, HSBP1L1, HSD3B7, HSPA12A, HSPB7, HSPG2, HTR4, HTR6, HTR7, HVCN1, HYCC1, HYI, IBTK, ICAM2, IDNK, IER3, IFI44, IFIT1, IFNAR2, IFNGR2, IFRD1, IGF2R, IGFBP3, IGFBP6, IGLON5, IGSF1, IGSF8, IL10RB, IL11, IL11RA, IL12RB2, IL17RA, IL17RB, IL17RD, IL17RE, IL23A, IL4R, IL6R, IL7R, ILK, INA, INAFM1, INHBA, INSYN2B, IQGAP2, IQSEC3, IRAK4, IRF1, IRF2, IRF7, IRF9, ISL1, ITGA11, ITGA5, ITGAV, ITGB1, ITGB3, ITGB8, ITGBL1, ITPR2, ITPR3, ITPRID2, ITPRIP, ITPRIPL2, ITSN2, JAK2, JAM3, JCAD, JPH3, KATNB1, KAZALD1, KBTBD8, KCNA3, KCNC1, KCNC3, KCNG3, KCNH2, KCNH4, KCNH6, KCNJ2, KCNJ8, KCNK3, KCNK7, KCNK9, KCNQ2, KCNQ3, KCNT1, KCTD11, KCTD9, KDELR3, KDM1A, KHDRBS3, KIAA1217, KIF1A, KIF1C, KIF5C, KIFC3, KIRREL1, KIRREL3, KIT, KIZ, KLF10, KLF15, KLF2, KLF6, KLHDC8A, KLHDC9, KLHL14, KLHL3, KLHL5, KLRG1, KRCC1, KREMEN1, KREMEN2, KRT80, L1CAM, L3HYPDH, LACTB2, LAMB1, LAMB2, LAMB3, LAMC1, LAMP1, LAMP2, LAMP3, LAPTM4B, LASP1, LCP1, LDB2, LDLRAP1, LEAP2, LEMD3, LGALS3, LHB, LHFPL2, LHFPL3, LHFPL4, LHFPL6, LHX8, LIMS1, LMAN1, LMBRD1, LMCD1, LMNA, LMO4, LNPEP, LNX1, LOX, LOXL3, LPAR3, LPCAT2, LPGAT1, LRFN1, LRFN2, LRP1, LRP10, LRP11, LRP12, LRP1B, LRP3, LRPAP1, LRRC1, LRRC43, LRRC4C, LRRC63, LRRC7, LRRC73, LRRCC1, LRRK2, LRRN1, LRRN3, LTK, LURAP1L, LUZP1, LYPD6, MAB21L2, MACROD1, MAD1L1, MAFK, MAGEF1, MAGT1, MAML2, MAMLD1, MAN1A1, MAN1A2, MAN1B1, MAN2A1, MAN2B2, MANEAL, MAOB, MAP1S, MAP2K3, MAP2K6, MAP3K6, MAPK8IP2, MAPKAPK2, MAPRE2, MARCOL, MARVELD1, MAST4, MATN2, MATN3, MBLAC1, MBOAT7, MCAM, MCC, MCHR1, MCTP1, MDFI, MDK, MEF2A, MEF2C, MEGF11, MERTK, METAP1D, METRN, METRNL, METTL24, MEX3C, MFAP4, MFGE8, MGARP, MGAT3, MGAT4A, MGAT5B, MIDEAS, MIF, MLKL, MME, MMP11, MMP17, MMP24, MNMIP1, MOB1A, MOCOS, MOV10L1, MPP3, MRPL30, MRPS24, MRPS26, MRPS34, MSRB3, MT1E, MTBP, MTDH, MTERF3, MTMR11, MTUS2, MUC1, MYADM, MYBBP1A, MYBL1, MYC, MYCBPAP, MYCN, MYH15, MYH9, MYL12A, MYO1C, MYO3B, MYO5B, MYRF, MYRIP, MYT1L, MZT2A, MZT2B, NAB2, NACA2, NACC2, NAGA, NAGS, NALF2, NAP1L5, NAT1, NCAM2, NCBP2AS2, NCKAP5L, NCOA1, NCOA2, NCOA7, NCSTN, NDEL1, NDNF, NDP, NDST3, NDUFB4, NDUFS7, NECAB1, NECAB2, NECTIN2, NEDD4, NEDD4L, NEDD9, NEFH, NEFM, NEIL1, NEO1, NEXN, NFATC4, NFE2L2, NFIL3, NFKB2, NFKBIZ, NGF, NGFR, NHLRC4, NHS, NICOL1, NIPAL1, NIPAL2, NIPAL4, NKAIN1, NKD1, NLGN1, NLRC5, NMT2, NNAT, NOC4L, NOL4, NOP53, NOS2, NOSIP, NOTCH1, NOTCH2, NOTCH3, NPAS1, NPAS2, NPAS3, NPC2, NPHP1, NPHP3, NPR1, NPTXR, NPY2R, NQO1, NR3C1, NR4A1, NRBP1, NRG1, NRIP2, NRK, NRP1, NRSN1, NRXN2, NSG2, NSMAF, NSMF, NSUN5, NT5C1A, NTF4, NTM, NTN4, NTRK1, NTRK3, NUAK1, NUBP2, NUCB2, NUDCD1, NXPH1, NXPH2, NXPH4, NXT2, NYNRIN, OBP2A, ODAM, OGDHL, OLFM1, OLFM3, OLFML2A, OLFML2B, OPRM1, OR1J4, OSBPL3, OSBPL6, OSGIN1, OSGIN2, OSMR, OSTM1, OTUD6B, OTUD7A, OXR1, P2RX4, P2RY6, P3H1, P3H4, P4HA1, P4HA2, P4HB, PABPC1L, PABPC4L, PACRG, PACS1, PACSIN1, PAG1, PALLD, PALMD, PAM, PARD6A, PARP6, PATJ, PAX5, PBXIP1, PC, PCBP3, PCDH10, PCDH15, PCDH18, PCDH20, PCDH7, PCDHB14, PCDHB15, PCDHB6, PCLO, PCMTD1, PCSK1N, PCSK6, PCYOX1, PDE4A, PDGFA, PDGFC, PDGFRL, PDIA4, PDIA5, PDLIM1, PDLIM5, PDLIM7, PDP1, PDZK1, PDZRN3, PDZRN4, PEX6, PFDN6, PFN4, PGAM2, PGAP6, PGBD5, PGGHG, PGM3, PHACTR1, PHF21B, PHLDA2, PHLDB1, PHYKPL, PICALM, PIEZO1, PIGK, PIP4K2A, PIP4P2, PITPNM2, PIWIL4, PKD2, PKIA, PLA2G15, PLAA, PLAT, PLBD1, PLCB2, PLCB4, PLCE1, PLCL1, PLD1, PLD6, PLEK2, PLEKHA4, PLEKHA5, PLEKHA6, PLEKHB1, PLEKHD1, PLEKHF2, PLEKHG2, PLEKHO2, PLIN3, PLIN5, PLOD1, PLPP3, PLPP4, PLPPR4, PLPPR5, PLS3, PLTP, PLXNA3, PLXNC1, PLXND1, PMEPA1, PNCK, PNMT, PNPLA3, PODXL2, POLD4, POLR3G, POMC, PON2, POU3F2, PPEF1, PPFIA3, PPFIBP1, PPFIBP2, PPIB, PPIC, PPIF, PPM1E, PPP1R13B, PPP1R3C, PPP2R1B, PPP2R2C, PPP2R5A, PRCD, PRCP, PRG2, PRICKLE1, PRKAG2, PRKCD, PRKCG, PRLHR, PRNP, PROM1, PROS1, PROX1, PRPF40B, PRR36, PRR5L, PRRT2, PRRT4, PRSS12, PRSS23, PRXL2C, PSAP, PSD, PSD2, PSD3, PSMG4, PSTPIP2, PTGER3, PTGFRN, PTGS1, PTH1R, PTHLH, PTP4A3, PTPN14, PTPN7, PTPRB, PTPRF, PTPRG, PTPRJ, PTPRN2, PTPRU, PTX3, PUS3, PXDN, PXN, PYROXD2, QKI, QSOX1, RAB11FIP1, RAB11FIP4, RAB23, RAB27A, RAB2A, RAB31, RAB38, RAB39A, RAB3C, RAB42, RAB7B, RAB9A, RAD21L1, RADIL, RAG1, RAP1A, RAP1GAP, RAP2C, RAPGEF3, RARRES2, RASA3, RASL10B, RASL11B, RASSF8, RBL2, RBM24, RBM47, RBMS1, RBPMS2, RCN3, RDH10, RDX, REC8, RECK, REEP1, REEP6, RELL2, RELN, RENBP, REP15, REST, RET, RETREG1, REX1BD, REXO2, RGMB, RGS10, RGS20, RGS5, RHBDD1, RHOC, RIC1, RILP, RIMBP2, RIMKLA, RIMS4, RIPK2, RIPOR2, RIPPLY2, RIT1, RIT2, RNASET2, RND3, RNF126, RNF130, RNF157, RNF175, RNF213, RNF6, RNFT1, RNPEP, ROBO1, ROM1, RP2, RPH3A, RPH3AL, RPL11, RPL12, RPL13, RPL13A, RPL26, RPL29, RPL31, RPL34, RPL5, RPL8, RPS17, RPS18, RPS19, RPS3, RPS4X, RPS6KL1, RPS8, RPUSD1, RRAS, RRAS2, RRBP1, RREB1, RTL1, RTN2, RTN4RL2, RUNDC3A, RUNX1T1, RYR1, S100A13, S100A16, S100A3, S100B, S1PR1, S1PR5, SAC3D1, SAMD11, SAMD14, SAMD9L, SAP30, SAT1, SCAMP5, SCAND1, SCARA3, SCARB2, SCARF1, SCD5, SCG3, SCGN, SCHIP1, SCLY, SCN1B, SCN3B, SCN7A, SCPEP1, SCRG1, SCRT2, SCUBE2, SCUBE3, SDC4, SDCBP, SDHAF1, SDK1, SDK2, SDSL, SEC23A, SELENOF, SELPLG, SEMA3C, SEMA3D, SEMA3F, SEMA3G, SEMA5A, SEMA6D, SEPTIN10, SERPINA3, SERPINA5, SERPINB1, SERPINB8, SERPING1, SERPINH1, SETD6, SEZ6L, SFMBT2, SFT2D1, SFXN5, SGCB, SGCE, SGMS1, SH2B3, SH2D2A, SH3GLB1, SH3RF1, SH3RF3, SH3TC2, SHANK1, SHANK2, SHC1, SHISA2, SHISA4, SHLD1, SIDT2, SIK2, SIPA1L2, SIRT6, SIX2, SIX3, SIX5, SKOR1, SLAIN2, SLC10A3, SLC12A8, SLC16A10, SLC16A4, SLC17A5, SLC17A7, SLC18A1, SLC18A3, SLC22A15, SLC25A12, SLC25A39, SLC27A6, SLC29A4, SLC2A1, SLC2A10, SLC2A4, SLC2A6, SLC30A3, SLC33A2, SLC35D1, SLC35F3, SLC37A1, SLC37A3, SLC38A2, SLC38A3, SLC38A6, SLC39A6, SLC41A2, SLC43A1, SLC45A3, SLC4A2, SLC68A1, SLC6A11, SLC6A2, SLC7A14, SLC7A2, SLC8A1, SLC8A2, SLC8A3, SLC8B1, SLC9A1, SLC9D1, SLIT2, SLITRK6, SLX9, SMAD1, SMAD3, SMAD6, SMARCD3, SMIM38, SMIM45, SMKR1, SMO, SMOC2, SMPD1, SMPDL3B, SNAI2, SNAP23, SNAP25, SNAP91, SNAPC4, SNCG, SNTB1, SNTG1, SNX16, SNX25, SNX9, SOAT1, SOBP, SOCS1, SOCS2, SOCS3, SORBS1, SORCS1, SORD, SOSTDC1, SOWAHC, SOX5, SOX6, SP5, SPACA6, SPARC, SPARCL1, SPATA20, SPATA2L, SPATC1L, SPATS2L, SPDL1, SPHK2, SPIN4, SPINK13, SPINK5, SPON1, SPOPL, SPP1, SPRED1, SPRN, SPRY1, SPRY2, SPRY4, SPRYD3, SPSB1, SPSB2, SPTB, SPTBN2, SPTBN4, SQOR, SQSTM1, SRC, SRGAP1, SRRM4, SSBP2, SSC4D, SSC5D, SSH3, SSPN, SSR1, ST3GAL1, ST3GAL5, ST6GAL1, ST6GAL2, ST6GALNAC3, ST8SIA3, STAMBPL1, STAP2, STARD8, STAT3, STBD1, STC2, STEAP1B, STEAP3, STIM1, STIM2, STK26, STK3, STK32C, STK38L, STK40, STMN3, STT3A, STX1A, STXBP2, STXBP5L, STYXL2, SUCLG2, SUMF1, SUMF2, SUN2, SVIL, SVOP, SYCE2, SYDE1, SYK, SYN1, SYN3, SYNC, SYNE1, SYNJ2, SYNPO, SYP, SYPL1, SYT12, SYT4, SYT7, SYT9, SYTL2, SYTL4, TAF2, TAFA5, TAGLN, TAGLN3, TAMALIN, TANC2, TAOK3, TAP1, TAPBP, TAX1BP3, TBC1D4, TBX18, TBX2, TBX3, TCF15, TCIM, TCN2, TCTN1, TDRD7, TEC, TECTA, TENM4, TENT5A, TENT5B, TERT, TFAP2B, TFEB, TFPI2, TGFB1I1, TGFB2, TGFBI, TGFBR2, TGIF1, TGOLN2, THBS2, THBS3, THRB, THY1, TIGD3, TIMP2, TINCR, TJP2, TLCD3B, TLCD4, TLE6, TLR4, TLR6, TLX2, TLX3, TM4SF1, TM9SF1, TMC4, TMCO4, TMED5, TMED7, TMED9, TMEM106B, TMEM119, TMEM121B, TMEM130, TMEM145, TMEM151A, TMEM154, TMEM158, TMEM160, TMEM178A, TMEM178B, TMEM184B, TMEM185B, TMEM198, TMEM254, TMEM255B, TMEM260, TMEM263, TMEM35B, TMEM38A, TMEM39A, TMEM45A, TMEM54, TMEM63A, TMEM63C, TMEM65, TMEM67, TMEM68, TMEM71, TMEM86B, TMEM87B, TMIGD2, TMOD3, TMSB4X, TMT1B, TMTC1, TMTC2, TMX3, TNC, TNFAIP2, TNFAIP3, TNFRSF1B, TNFRSF9, TNFSF12, TNIK, TNNI3, TNNT1, TOGARAM2, TP53I13, TP53I3, TPBG, TPGS1, TPM1, TPM2, TPP1, TPPP3, TPST1, TRABD2B, TRAF1, TRAF3IP3, TRAM1, TRAPPC5, TRIB2, TRIM17, TRIM47, TRIM55, TRIM7, TRIO, TRIOBP, TRIQK, TRMT61A, TRPC3, TRPM4, TRPS1, TRPV2, TSHZ1, TSPAN10, TSPAN4, TSPAN5, TSPAN6, TSPAN7, TSPOAP1, TTBK1, TTC13, TTC8, TTC9B, TTF1, TTL, TTLL3, TTLL7, TUBB4A, TUBB6, TUNAR, TUSC3, TVP23B, TWNK, TWSG1, TXK, TXNDC5, TXNIP, UACA, UBA7, UBE2H, UBE2L6, UBE2W, UBR5, UEVLD, UGDH, UGGT2, UNC13A, UNC5C, UNC5D, UNC80, USP44, UXS1, VAMP5, VANGL1, VASH1, VASN, VAT1L, VCL, VIM, VLDLR, VPS13B, VPS51, VWA5A, VWA7, VWCE, WBP1L, WDR1, WDR17, WDR18, WDR35, WDR44, WFDC1, WLS, WNK2, WNT11, WNT5A, WSCD2, WTIP, WWC3, WWOX, WWTR1, XKR7, XRCC4, XYLB, XYLT1, YWHAZ, ZBTB10, ZBTB12, ZBTB20, ZBTB8A, ZC2HC1A, ZC3H12A, ZC3H8, ZC3HAV1L, ZDHHC1, ZDHHC2, ZDHHC20, ZDHHC22, ZFAND1, ZFHX4, ZFP2, ZFP36, ZFP36L1, ZFR2, ZFYVE16, ZNF114, ZNF124, ZNF135, ZNF185, ZNF217, ZNF229, ZNF414, ZNF423, ZNF467, ZNF497, ZNF503, ZNF578, ZNF644, ZNF662, ZNF706, ZNF722, ZNF727, ZNF729, ZNF98, ZNF99, ZNHIT2, ZNRD2, ZSWIM5, ZYX

Column: 41419_2025_8301_MOESM4_ESM.xlsx-REGULATED_GENES-Unnamed_2
Genes (194): ABI1, ABLIM1, ABR, ACBD5, ACTN4, ACYP2, ADD1, ADGRB1, ADGRL2, AIG1, ALG9, APEH, APP, ARF3, ARFGAP1, ARVCF, ASPH, ATG2A, ATL2, ATP6V0A1, BAK1, BAZ2A, BICD2, BIN1, BTBD8, CACNB1, CADM1, CAMTA2, CAND1, CASK, CBR3, CCDC102A, CD47, CDK2AP1, CHCHD3, CHST12, CLASP1, CLASP2, CLSTN1, CNIH3, CNTNAP2, COQ8A, CREBZF, CYTH1, DCN, DCTD, DCTN1, DCTN4, DEPDC1, DIABLO, DLG1, DLGAP4, DMD, DOCK4, DOCK7, DOCK9, DOK1, DOK4, DST, DUSP1, DYM, DYNC1I2, EDEM3, EEF1D, EIF4G1, EPB41, EPB41L1, EPRS1, ESYT2, EVC, EYA1, FAM168A, FAM184A, FAM3C, FAR2, FBXL6, FERMT2, FGFR1, FHOD3, FLNA, FRMD3, FSTL3, GALNT14, GATA2, GGA2, GIT1, GIT2, GOPC, GRAMD1A, GRAMD1B, GRIA3, GULP1, GUSB, HERC4, HIPK2, HNF4G, HSP90AA1, IL11RA, KEAP1, KLC1, KRI1, LAMB1, LIG1, LIMCH1, LOXL3, LRCH3, LRRFIP2, MACF1, MACROH2A1, MAGI1, MAST1, MCPH1, MEAF6, MED24, MEF2C, MEF2D, MIGA2, MINDY1, MRTFA, NBEAL1, NDFIP1, NEO1, NIN, NINL, NRCAM, OSBPL1A, OSBPL8, PALM, PARP6, PARS2, PATJ, PHACTR4, PHF21A, PHLDB1, PICALM, PLEKHG4, PPFIBP2, PPP3CB, PRPF40B, PSMA3, PTBP3, PTK2, PTPA, PTPRS, PUSL1, RBMX, RDH13, RGS5, RIMS1, RPL26L1, RTN1, S100A13, S100A16, SCAI, SEPTIN6, SEPTIN9, SFT2D1, SGCE, SH3GLB1, SH3GLB2, SH3KBP1, SH3PXD2A, SMARCD3, SNAPC2, SNX14, SNX19, SRRM3, STK10, STRADA, STX1A, STXBP1, SYNRG, TAOK3, TBC1D24, TCF12, TCF4, TFB1M, THBS3, TM2D3, TMCC1, TMEM108, TNIK, TNS3, TPD52, TPM1, TSPAN8, VAV2, VPS13A, WDR35, WDR37, ZFYVE21, ZNF384, ZNF98, ZXDC

Column: 41419_2025_8301_MOESM5_ESM.xlsx-GENES_IN_OVERLAP-Unnamed_1
Genes (43): ASPH, CD47, CNIH3, CNTNAP2, COQ8A, DST, ESYT2, EYA1, FAM3C, FAR2, FGFR1, FHOD3, FLNA, GATA2, GRAMD1B, GRIA3, GULP1, HNF4G, IL11RA, LAMB1, LOXL3, MEF2C, NEO1, PARP6, PATJ, PHLDB1, PICALM, PPFIBP2, PRPF40B, RGS5, S100A13, S100A16, SFT2D1, SGCE, SH3GLB1, SMARCD3, STX1A, TAOK3, THBS3, TNIK, TPM1, WDR35, ZNF98
